Source: Rummagene, which extracts columns of genes from supplementary tables. Genes are given as human symbols even where the study used another organism, and not in the table's order.

Genes (15): ACTN2 BDH1 CRYM GNG4 GPD1 KCNA1 MBP ME3 NCAN NRGN PLCXD3 SLC13A5 SLC32A1 SYNPR TNR
Column: 41598_2021_Article_83886.nxml--Unnamed_4
Caption: provides a conceptual overview of persistence, as well as an outline for Supplemental Code **1**  “Persistent” genes in SCZ datasetsGeneNEFMMBPTUBB2ANEFLATP1B1INAHSPD1GNAO1SH3BGRL2ATP6V0A1SEPT7

Genes (5): ALDH1A1 ATP1A4 CHL1 CLYBL NRN1
Column: 41598_2021_Article_83886.nxml--Unnamed_6
Caption: provides a conceptual overview of persistence, as well as an outline for Supplemental Code **1**  “Persistent” genes in SCZ datasetsGeneNEFMMBPTUBB2ANEFLATP1B1INAHSPD1GNAO1SH3BGRL2ATP6V0A1SEPT7

Genes (11): ATP1B1 ATP6V0A1 GNAO1 HSPD1 INA MBP NEFL NEFM SEPTIN7 SH3BGRL2 TUBB2A
Column: 41598_2021_Article_83886.nxml--Unnamed_8
Caption: provides a conceptual overview of persistence, as well as an outline for Supplemental Code **1**  “Persistent” genes in SCZ datasetsGeneNEFMMBPTUBB2ANEFLATP1B1INAHSPD1GNAO1SH3BGRL2ATP6V0A1SEPT7

Genes (2089): AAK1 AARS1 ABAT ABCB7 ABCB8 ABCD3 ABHD10 ABHD12 ABHD16A ABHD6 ABI1 ABLIM1 ABLIM2 ABR ACAA2 ACACA ACAD8 ACAD9 ACADM ACADS ACADSB ACADVL ACAP2 ACAT1 ACAT2 ACHE ACLY ACO1 ACO2 ACOT11 ACOT13 ACOT2 ACOT7 ACOT9 ACOX1 ACSBG1 ACSF2 ACSF3 ACSL1 ACSL3 ACSL4 ACSL6 ACSS1 ACTA1 ACTB ACTN1 ACTN2 ACTN4 ACTR10 ACTR1A ACTR1B ACTR2 ACTR3 ACTR3B ACYP1 ADAM10 ADAM11 ADAM22 ADAM23 ADAP1 ADCK1 ADCY1 ADCY2 ADCY5 ADCY9 ADD1 ADD2 ADD3 ADGRB1 ADGRB3 ADGRL1 ADGRL2 ADGRL3 ADH5 ADK ADRM1 ADSL AFG3L2 AGAP2 AGFG1 AGK AGL AGPAT3 AGPAT4 AGPAT5 AHCYL1 AHCYL2 AHSA1 AIFM1 AIFM3 AIMP1 AIP AK1 AK2 AK3 AK4 AK5 AKAP1 AKAP12 AKAP5 AKAP7 AKR1A1 AKT3 ALB ALCAM ALDH18A1 ALDH1A1 ALDH1B1 ALDH1L1 ALDH2 ALDH3A2 ALDH4A1 ALDH5A1 ALDH6A1 ALDH7A1 ALDH9A1 ALDOA ALDOC ALG2 AMPD2 AMPH ANK1 ANK2 ANK3 ANKMY2 ANKS1B ANP32A ANXA11 ANXA3 ANXA5 ANXA6 ANXA7 AP1B1 AP1G1 AP1M1 AP2A1 AP2A2 AP2B1 AP2M1 AP2S1 AP3B2 AP3D1 AP3M1 AP3M2 AP3S1 APBA1 APBB1 APC APMAP APOO APOOL APP APPL1 ARCN1 ARF3 ARF5 ARF6 ARFGAP1 ARFGEF2 ARFIP1 ARFIP2 ARHGAP1 ARHGAP21 ARHGAP26 ARHGAP32 ARHGAP35 ARHGAP39 ARHGAP44 ARHGAP5 ARHGDIA ARHGEF12 ARHGEF2 ARHGEF7 ARL15 ARL3 ARL6IP5 ARL8A ARL8B ARMC1 ARMC10 ARMC8 ARPC1A ARPC2 ARPC4 ARPC5 ARPC5L ARRB1 ARSB ASAH1 ASAP1 ASL ASPH ASRGL1 ASS1 ASTN1 ATAD1 ATAD3A ATG7 ATIC ATL1 ATL2 ATP13A1 ATP1A1 ATP1A2 ATP1A3 ATP1A4 ATP1B1 ATP1B2 ATP1B3 ATP2A2 ATP2B1 ATP2B2 ATP2B3 ATP2B4 ATP2C1 ATP6V0A1 ATP6V0C ATP6V0D1 ATP6V1A ATP6V1B2 ATP6V1C1 ATP6V1D ATP6V1E1 ATP6V1F ATP6V1G1 ATP6V1G2 ATP6V1H ATP8A1 ATP8A2 ATP9A ATPAF1 ATXN10 ATXN2 ATXN2L AUH AVL9 BAG5 BAG6 BAIAP2 BASP1 BCAP29 BCAP31 BCAS3 BCAT1 BCKDHA BCKDHB BCKDK BCL2L13 BCS1L BDH1 BEGAIN BIN1 BLMH BLTP3B BLVRA BNIP1 BPHL BPNT1 BPNT2 BRAF BRINP1 BRSK1 BRSK2 BSG BSN BZW1 C1QBP C2CD2L C2CD5 CAB39 CACNA1A CACNA1C CACNA1E CACNA2D1 CACNA2D2 CACNA2D3 CACNB1 CACNB3 CACNB4 CACNG2 CACYBP CADM1 CADM2 CADM3 CADPS CADPS2 CALB1 CALB2 CALCOCO1 CALM1 CALR CALU CAMK1D CAMK2A CAMK2B CAMK2D CAMK2G CAMK4 CAMKK2 CAMKV CAMSAP2 CAMSAP3 CAND1 CANX CAP1 CAP2 CAPN1 CAPN2 CAPN5 CAPNS1 CAPRIN1 CAPZA1 CAPZA2 CAPZB CARS1 CARS2 CASK CASKIN1 CAT CBR1 CBR3 CBR4 CCDC127 CCDC47 CCDC88A CCDC90B CCT2 CCT3 CCT4 CCT5 CCT6A CCT7 CCT8 CCZ1 CD200 CD47 CDC37 CDC42 CDC42BPA CDC42BPB CDC42EP4 CDC50A CDH11 CDH13 CDH2 CDK14 CDK5 CDS2 CDV3 CELF2 CEND1 CEP170 CEP170B CFL1 CFL2 CHCHD3 CHCHD6 CHID1 CHL1 CHM CHMP1A CHMP2A CHMP4B CHMP7 CHORDC1 CIAPIN1 CISD1 CISD2 CIT CKAP4 CKAP5 CKB CLASP1 CLASP2 CLCN6 CLIC4 CLINT1 CLIP1 CLIP2 CLMN CLPB CLPP CLPX CLSTN1 CLTA CLTB CLTC CLU CLYBL CMBL CMPK1 CMPK2 CNBP CNDP2 CNKSR2 CNN3 CNOT12 CNP CNR1 CNRIP1 CNTN1 CNTN2 CNTN4 CNTNAP1 CNTNAP2 CNTNAP4 COA7 COPB1 COPS2 COPS3 COPS4 COPS5 COPS6 COPS7A COQ6 COQ9 CORO1A CORO1B CORO1C CORO2A CORO2B COTL1 COX20 COX4I1 COX5A COX5B COX6B1 COX6C COX7A2 COXFA4 CPE CPLX1 CPLX2 CPLX3 CPNE4 CPNE5 CPNE6 CPNE7 CPOX CPT1A CPT2 CRAT CRELD1 CRMP1 CRYAB CRYM CRYZ CRYZL1 CS CSDE1 CSE1L CSNK1A1 CSNK1E CSNK1G3 CSNK2A1 CSNK2A2 CSPG5 CSRP1 CST3 CTBP1 CTNNA1 CTNNA2 CTNNB1 CTNND1 CTNND2 CTSB CTSD CTTN CTTNBP2 CUL1 CUL2 CUL3 CUL4B CUL5 CYB5A CYB5B CYB5R1 CYB5R3 CYC1 CYCS CYFIP1 CYFIP2 CYLD CYP46A1 CYRIA CYRIB CYTH1 DAAM1 DAG1 DAGLA DAP3 DARS1 DBI DBN1 DBNL DBT DCLK1 DCLK2 DCPH1 DCTN1 DCTN2 DCTN3 DCTN4 DCTN5 DDAH1 DDB1 DDC DDHD2 DDOST DDX1 DDX19B DDX3X DDX6 DECR1 DENR DGKB DGKE DGKG DGKI DGKZ DGUOK DHODH DHRS1 DHRS4 DHRS7 DHRS7B DIAPH2 DIP2B DIP2C DIRAS1 DIRAS2 DIS3L2 DLAT DLD DLG1 DLG2 DLG3 DLG4 DLGAP1 DLGAP2 DLGAP3 DLGAP4 DLST DMAC2L DMTN DMXL2 DNAJA1 DNAJA2 DNAJA3 DNAJA4 DNAJB1 DNAJB11 DNAJC10 DNAJC11 DNAJC19 DNAJC3 DNAJC5 DNAJC6 DNAJC7 DNAL1 DNM1 DNM1L DNM2 DNM3 DOCK3 DOCK4 DPP3 DPYSL2 DPYSL3 DPYSL4 DPYSL5 DRG2 DST DSTN DTYMK DYNC1H1 DYNC1I1 DYNC1I2 DYNC1LI1 DYNC1LI2 DYNLL1 DYNLL2 DYNLRB1 ECH1 ECHS1 ECI1 ECI2 EEA1 EEF1A1 EEF1A2 EEF1B2 EEF1D EEF1G EEF2 EFHD2 EFR3B EHBP1 EHD1 EHD3 EHD4 EIF1 EIF1AX EIF2S2 EIF3K EIF3L EIF4A1 EIF4A2 EIF4B EIF4E EIF4G2 EIF4H EIF5 EIF5A ELFN2 ELMO1 ELMO2 ELMOD1 EMC1 EMC2 EMC7 EML1 ENAH ENO1 ENO2 ENOPH1 ENSA EPB41L1 EPB41L2 EPB41L3 EPHA4 EPHB2 EPHX1 EPHX2 EPM2AIP1 EPN1 EPN2 EPRS1 EPS15 EPS15L1 ERC1 ERC2 ERGIC1 ERGIC3 ERI3 ERLIN2 ERP29 ERP44 ESD ETF1 ETFA ETFB ETFDH EVI5L EVL EXOC1 EXOC2 EXOC3 EXOC4 EXOC5 EXOC6B EXOC7 EXOC8 EXOG EXTL2 EZR F3 FABP3 FABP5 FAHD1 FAHD2A FAM114A2 FAM120A FAM131B FAM162A FAM171B FAM81A FARP1 FARSA FARSB FASN FASTKD4 FBXL16 FBXO41 FDPS FDXR FECH FERMT2 FHL1 FIBP FKBP1A FKBP2 FKBP3 FKBP4 FKBP8 FLOT1 FLOT2 FMN2 FMNL1 FMNL2 FN3K FN3KRP FNBP1 FNBP1L FSCN1 FSD1 FSD1L FTH1 FUNDC2 FUS FYN GABARAPL2 GABBR1 GABBR2 GABRA1 GABRA3 GABRB2 GABRG2 GAD1 GAD2 GAK GANAB GAP43 GAPDH GAPVD1 GART GAS7 GCDH GDA GDAP1 GDAP1L1 GDE1 GDI1 GDI2 GDPD1 GET3 GFAP GFER GFM1 GGA3 GGCT GHITM GIT1 GJA1 GK GLDC GLG1 GLO1 GLOD4 GLRX GLRX3 GLS GLTP GLUD1 GLUL GMFB GMPR GMPS GNA11 GNA13 GNAI1 GNAI2 GNAI3 GNAL GNAO1 GNAQ GNAS GNAZ GNB1 GNB2 GNB4 GNB5 GNG10 GNG2 GNG3 GNG4 GNL1 GNPDA1 GNPDA2 GOLGA2 GOLGA3 GOLGA5 GOLGA7B GOLM2 GOT1 GOT2 GPC1 GPC4 GPD1 GPD1L GPD2 GPHN GPM6A GPM6B GPR158 GPRIN1 GPRIN3 GPS1 GPT2 GPX1 GPX4 GRAMD1B GRB2 GRHPR GRIA1 GRIA2 GRIA3 GRIA4 GRIK3 GRIN1 GRIN2A GRIN2B GRIPAP1 GRK6 GRM2 GRM3 GRM5 GRM7 GRPEL1 GSK3A GSK3B GSN GSPT1 GSR GSTA4 GSTK1 GSTM1 GSTP1 GSTZ1 GUCY1A2 GUF1 GUK1 HACD3 HACL2 HADH HADHA HADHB HAGH HARS1 HCCS HCN1 HCN2 HDGF HDHD3 HDLBP HEATR5B HEBP1 HEPACAM HEXA HEXB HGS HIBADH HIBCH HINT3 HIP1 HIP1R HK1 HMGCL HMGCS1 HMOX2 HNRNPA2B1 HNRNPD HNRNPK HOMER1 HOMER2 HPCA HPCAL1 HPCAL4 HRAS HSCB HSD17B10 HSD17B11 HSD17B12 HSD17B4 HSDL1 HSDL2 HSP90AA1 HSP90AB1 HSP90B1 HSPA12A HSPA13 HSPA1A HSPA4 HSPA4L HSPA5 HSPA8 HSPA9 HSPD1 HSPH1 HTT HUWE1 HYCC2 HYOU1 IARS1 IARS2 ICA1 ICAM5 IDE IDH1 IDH2 IDH3A IDH3B IDH3G IGSF8 IMMT IMPA1 IMPACT IMPDH2 INA INPP1 INPP4A INPP5A IPCEF1 IPO5 IPO7 IPO9 IQSEC1 IQSEC2 IQSEC3 ISCA1 ISCU IST1 ITFG1 ITGAV ITGB1 ITGB8 ITM2B ITM2C ITPA ITPKA ITPR1 ITSN1 IVD JPH3 JUP KALRN KARS1 KATNAL1 KCNA1 KCNA2 KCNA4 KCNAB1 KCNAB2 KCNIP4 KCNJ10 KCNJ3 KCNMA1 KCNQ2 KCTD12 KCTD16 KCTD17 KGD4 KIF1A KIF21A KIF2A KIF3A KIF5A KIF5B KIF5C KIFAP3 KIFBP KLC1 KLC2 KPNA3 KPNB1 KRAS KTN1 KYAT3 L1CAM LACTB LAMP1 LAMP2 LAMP5 LAMTOR3 LANCL1 LANCL2 LAP3 LARP1 LARS2 LASP1 LDHA LDHB LETM1 LETMD1 LGI1 LGI2 LIN7A LIN7B LIN7C LINGO1 LMBRD2 LONP1 LRP1 LRPAP1 LRPPRC LRRC47 LRRC57 LRRC59 LRRC7 LRRC8D LRRFIP2 LSAMP LSM12 LTA4H LY6H LYPLA2 LYPLAL1 LZTFL1 MACF1 MACROD1 MACROD2 MADD MAGI2 MANF MAOA MAOB MAP1A MAP1B MAP1LC3A MAP1S MAP2 MAP2K1 MAP2K4 MAP2K6 MAP4 MAP6 MAP7D1 MAP7D2 MAPK1 MAPK10 MAPK3 MAPK8IP3 MAPRE1 MAPRE2 MAPRE3 MAPT MARCKS MARCKSL1 MARK1 MARK2 MARK3 MARK4 MAT2A MAT2B MBP MCAT MCCC1 MCCC2 MCTS1 MCU MDH1 MDH2 ME2 ME3 MECR MFN2 MGLL MIA3 MICAL3 MICOS10 MICU1 MICU3 MIMS1 MINK1 MIX23 MLC1 MLEC MLYCD MMAB MMUT MOB4 MPC2 MPDZ MPI MPP1 MPP2 MPP3 MPRIP MPST MPV17 MRAS MRPL1 MRPL22 MRPL37 MRPL39 MRPL41 MRPL44 MRPL45 MRPL46 MRPL47 MRPL49 MRPL53 MRPS10 MRPS11 MRPS18A MRPS22 MRPS23 MRPS27 MRPS31 MRPS35 MRPS5 MRPS7 MRPS9 MRRF MRTFB MSI2 MSN MSRA MSRB2 MTAP MTCH1 MTCH2 MTCL3 MTDH MTERF2 MTFR1L MTHFD1 MTHFD1L MTMR1 MTOR MTX1 MTX2 MTX3 MYH10 MYH14 MYH9 MYL12B MYL6 MYO5A MYO6 NACA NAE1 NAMPT NANS NAP1L1 NAP1L4 NAPA NAPB NAPG NARS1 NARS2 NAV1 NBEA NCALD NCAM1 NCAM2 NCAN NCDN NCKAP1 NCS1 NDEL1 NDRG2 NDRG3 NDRG4 NDUFA10 NDUFA11 NDUFA12 NDUFA13 NDUFA2 NDUFA3 NDUFA5 NDUFA6 NDUFA7 NDUFA8 NDUFA9 NDUFAB1 NDUFAF1 NDUFAF2 NDUFAF4 NDUFAF7 NDUFB10 NDUFB11 NDUFB3 NDUFB5 NDUFB7 NDUFB8 NDUFB9 NDUFS1 NDUFS2 NDUFS3 NDUFS4 NDUFS5 NDUFS6 NDUFS8 NDUFV1 NDUFV2 NDUFV3 NEBL NECAB2 NECAP1 NEDD4L NEFH NEFL NEFM NEGR1 NEO1 NF1 NFASC NFS1 NGEF NHERF1 NIPSNAP1 NIT2 NLGN2 NLGN3 NLN NME1 NME2 NMT1 NNT NOCT NOMO1 NOS1 NPEPPS NPTN NPTX1 NPTX2 NRBP2 NRCAM NRGN NRN1 NRXN1 NRXN3 NSDHL NSF NSFL1C NT5DC3 NTM NTRK2 NUCB1 NUCB2 NUCLEOLIN NUDC NUDT9 NUMBL NWD2 OAT OCIAD1 OCIAD2 OCRL OGDH OGDHL OGT OLA1 OLFM1 OMG OPA1 OPCML OS9 OSBP OSBPL1A OSBPL8 OSCP1 OTUB1 OXA1L OXCT1 OXR1 OXSM OXSR1 P4HB PA2G4 PABPC1 PACS1 PACSIN1 PACSIN2 PAFAH1B1 PAICS PAIP1 PAK1 PAK3 PALM PAM PANK4 PARK7 PARS2 PCBP2 PCCA PCCB PCDH1 PCK2 PCLO PCMT1 PCSK2 PCYOX1 PCYOX1L PCYT2 PDAP1 PDCD6IP PDE10A PDE1A PDE1B PDE2A PDE4A PDE4B PDE6D PDHA1 PDHB PDHX PDIA3 PDIA4 PDIA6 PDK1 PDK2 PDK3 PDP1 PDPK1 PDPR PDXK PEBP1 PEX14 PEX5L PFDN4 PFDN5 PFKL PFKM PFKP PFN1 PFN2 PGAM1 PGAM5 PGAP1 PGD PGK1 PGM2 PGM2L1 PGP PGRMC1 PHACTR1 PHB1 PHB2 PHF24 PHGDH PHYHIP PHYHIPL PI4KA PICALM PICK1 PIK3C3 PIK3R1 PIK3R4 PIN1 PIP4K2B PIP4K2C PIP5K1C PITPNA PITPNB PITPNC1 PITPNM1 PITPNM2 PITRM1 PKM PKP4 PLAA PLCB1 PLCH2 PLCL1 PLCL2 PLCXD3 PLEC PLP1 PLPP3 PLPPR4 PLS3 PLXNA1 PLXNA4 PLXNB1 PLXNB2 PLXNC1 PLXND1 PMM1 PMM2 PMPCA PMPCB PNPLA8 PNPT1 POLDIP2 POR PPA1 PPA2 PPFIA2 PPFIA3 PPIA PPIB PPID PPM1A PPM1E PPM1F PPM1H PPME1 PPOX PPP1CA PPP1CB PPP1CC PPP1R12A PPP1R2 PPP1R21 PPP1R7 PPP1R9A PPP1R9B PPP2CA PPP2CB PPP2R1A PPP2R2A PPP2R5A PPP2R5C PPP2R5D PPP2R5E PPP3CA PPP3CB PPP3R1 PPP5C PPP6R3 PPT1 PRDX1 PRDX2 PRDX3 PRDX5 PRDX6 PREB PREP PREPL PRKACA PRKACB PRKAG2 PRKAR1A PRKAR1B PRKAR2A PRKAR2B PRKCA PRKCB PRKCD PRKCE PRKCG PRKCSH PRMT1 PRMT5 PRMT8 PRNP PRODH PRPS1L1 PRPSAP1 PRPSAP2 PRRT2 PRUNE2 PRXL2A PRXL2B PSAP PSAT1 PSD PSD3 PSMA1 PSMA2 PSMA3 PSMA4 PSMA5 PSMA6 PSMA7 PSMB1 PSMB2 PSMB7 PSMC1 PSMC2 PSMC3 PSMC4 PSMC5 PSMC6 PSMD1 PSMD11 PSMD12 PSMD13 PSMD14 PSMD2 PSMD3 PSMD4 PSMD6 PSMD7 PSMD8 PSME1 PTCD3 PTEN PTGDS PTGES2 PTGES3 PTK2 PTK2B PTPA PTPMT1 PTPN11 PTPN23 PTPN9 PTPRA PTPRD PTPRJ PTPRN2 PTPRS PTPRZ1 PTRH2 PURA PURB PYCR2 PYGB PYGM QDPR RAB10 RAB11B RAB11FIP2 RAB11FIP5 RAB12 RAB14 RAB15 RAB18 RAB1A RAB1B RAB21 RAB22A RAB23 RAB24 RAB27B RAB2A RAB2B RAB33A RAB33B RAB35 RAB39B RAB3A RAB3B RAB3C RAB3D RAB3GAP1 RAB3GAP2 RAB4A RAB5A RAB5B RAB5C RAB6B RABEP1 RABGAP1 RABGAP1L RABGGTA RABL6 RAC1 RAC3 RALA RALB RAN RANBP1 RAP1A RAP1B RAP1GAP RAP1GAP2 RAP1GDS1 RAP2A RAP2B RAPGEF2 RAPGEF4 RARS1 RARS2 RASA3 RASAL1 RASAL2 RASGRF1 RASGRF2 RB1CC1 RBBP9 RBX1 RCN2 RDH11 RDH13 RDX REEP1 REEP2 REEP5 REPS1 REPS2 REXO2 RFTN2 RGS14 RGS6 RGS7 RGS7BP RHEB RHOA RHOB RHOG RHOT1 RHOT2 RIDA RIMS1 RMDN1 RMDN3 RMND5A RNF14 RNF214 RNH1 RNPEP ROBO2 ROCK2 ROGDI ROMO1 RP2 RPH3A RPL10 RPL10A RPL12 RPL13A RPL14 RPL17 RPL18 RPL19 RPL21 RPL22 RPL23A RPL24 RPL26 RPL27 RPL27A RPL3 RPL30 RPL32 RPL34 RPL35 RPL35A RPL36 RPL37A RPL4 RPL5 RPL6 RPL7A RPL8 RPL9 RPLP0 RPLP1 RPLP2 RPN1 RPN2 RPS11 RPS12 RPS14 RPS16 RPS18 RPS19 RPS2 RPS20 RPS25 RPS3 RPS4X RPS5 RPS6KA2 RPS8 RPTOR RRAGC RRAS2 RRBP1 RTCB RTN1 RTN3 RTN4 RUFY3 RUNDC3A RUVBL1 RYR2 SACM1L SAMM50 SAR1A SBF1 SCAI SCAMP1 SCAMP5 SCCPDH SCFD1 SCG2 SCG3 SCN1A SCN1B SCN2B SCN4B SCP2 SCRN1 SCYL1 SCYL2 SDCBP SDF2 SDHA SDHB SDHC SDR39U1 SEC14L2 SEC22B SEC23A SEC24C SEC31A SEC61B SEC63 SEL1L SERAC1 SERBP1 SERINC3 SERPINI1 SETD7 SFXN1 SFXN3 SFXN5 SGIP1 SGTA SGTB SH3BGRL2 SH3BGRL3 SH3GL1 SH3GL2 SH3GL3 SH3GLB1 SH3GLB2 SH3KBP1 SHANK1 SHANK2 SHISA4 SHMT2 SHROOM2 SIK3 SIPA1L1 SIRPA SIRT2 SIRT5 SLC12A2 SLC12A5 SLC12A6 SLC13A5 SLC17A6 SLC17A7 SLC1A2 SLC1A3 SLC1A4 SLC22A23 SLC24A2 SLC25A1 SLC25A10 SLC25A11 SLC25A12 SLC25A18 SLC25A20 SLC25A22 SLC25A23 SLC25A24 SLC25A25 SLC25A3 SLC25A4 SLC25A44 SLC25A46 SLC25A5 SLC25A51 SLC27A4 SLC2A1 SLC2A3 SLC30A1 SLC30A9 SLC32A1 SLC38A1 SLC38A3 SLC39A10 SLC3A2 SLC44A1 SLC44A2 SLC4A10 SLC4A4 SLC6A1 SLC6A11 SLC6A17 SLC7A14 SLC7A8 SLC8A1 SLC8A2 SLC9A1 SLC9A6 SLK SLMAP SMPD3 SNAP25 SNAP29 SNAP47 SNAP91 SNCA SNCB SND1 SNX1 SNX2 SNX27 SNX3 SNX4 SNX5 SNX6 SOD1 SOD2 SORBS1 SORBS2 SPAG9 SPARCL1 SPCS2 SPECC1 SPG7 SPHKAP SPIRE1 SPRYD4 SPTAN1 SPTB SPTBN1 SPTBN2 SPTBN4 SRCIN1 SRGAP2 SRGAP3 SRI SRM SRPRB SRR SSR4 ST13 STAM STIM1 STIP1 STK24 STK39 STMN1 STMN2 STMN3 STOML2 STRAP STRIP1 STRN STRN3 STRN4 STT3A STUB1 STX12 STX1A STX1B STX7 STXBP1 STXBP3 STXBP5 STXBP5L STXBP6 SUCLA2 SUCLG1 SUCLG2 SUGT1 SULT4A1 SUPV3L1 SURF4 SV2A SV2B SV2C SVOP SYAP1 SYN1 SYN2 SYN3 SYNCRIP SYNE1 SYNGAP1 SYNJ1 SYNJ2BP-COX16 SYNPO SYNPR SYNRG SYP SYT1 SYT12 SYT2 SYT7 TACC1 TACO1 TAGLN3 TALDO1 TAMM41 TANC2 TAOK1 TARS1 TARS2 TBC1D10B TBC1D24 TBCA TBCC TBCE TCEAL3 TCP1 TDRKH TECPR1 TECR TENM2 TENM4 TFAM TFG TFRC TH THEM4 THNSL1 THOP1 THY1 TIAM2 TIMCC TIMM10 TIMM13 TIMM22 TIMM44 TIMM50 TIMM9 TIPRL TJP1 TKT TLN1 TLN2 TM9SF2 TM9SF3 TM9SF4 TMED10 TMED2 TMED9 TMEFF2 TMEM132B TMEM65 TMOD1 TMOD2 TMX1 TMX2 TMX3 TMX4 TNIK TNPO2 TNR TOMM40 TOMM40L TPD52 TPD52L2 TPI1 TPM1 TPM3 TPP1 TPP2 TPPP TPPP3 TPT1 TRAF3 TRAP1 TRAPPC10 TRAPPC11 TRAPPC4 TRAPPC6B TRAPPC8 TRAPPC9 TRIM2 TRIM3 TRIM32 TRIM9 TRIO TRMU TRNT1 TSC1 TSFM TSLIG3B TSNAX TST TTC7B TUBA1A TUBA1B TUBA4A TUBB2A TUBB3 TUBB4A TUBB4B TUFM TWF1 TWF2 TXN2 TXNDC12 TXNDC5 TXNL1 TXNRD1 TXNRD2 UBA1 UBA3 UBA5 UBA52 UBA6 UBE2I UBE2L3 UBE2M UBE2N UBE2O UBE2V2 UBQLN2 UBR4 UBXN6 UCHL1 UCHL3 UFC1 UFL1 UGGT1 UGP2 UNC13A UPF1 UQCC1 UQCC2 UQCRB UQCRC1 UQCRC2 UQCRFS1 USO1 USP14 USP15 USP5 USP7 USP9X VAC14 VAMP3 VAMP4 VAPA VAPB VARS1 VAT1 VAT1L VCAM1 VCAN VCL VCP VCPIP1 VDAC1 VDAC2 VDAC3 VIM VIPAS39 VMP1 VPS11 VPS13A VPS13C VPS18 VPS25 VPS26A VPS26B VPS28 VPS29 VPS33A VPS35 VPS41 VPS45 VPS50 VPS51 VPS52 VPS53 VSNL1 VTA1 VTI1B VWA5A VWA8 WARS1 WASF1 WASF3 WASL WBP2 WDFY1 WDFY3 WDR1 WDR11 WDR20 WDR37 WDR44 WDR47 WDR48 WDR7 WFS1 WIPF3 WIPI2 WNK2 XPNPEP1 XPO1 XPO7 YARS1 YARS2 YKT6 YWHAB YWHAE YWHAG YWHAH YWHAQ YWHAZ ZC2HC1A ZDHHC17 ZDHHC5 ZFYVE1 ZMPSTE24 ZW10
Column: 41598_2021_83886_MOESM6_ESM.xlsx-All_Persistence_Scores-Unnamed_0
Caption: provides a conceptual overview of persistence, as well as an outline for Supplemental Code **1**  Supplementary Information 6

Paper: PMC7902815
